Source: Rummagene, which extracts columns of genes from supplementary tables. Genes are given as human symbols even where the study used another organism, and not in the table's order.

Genes (27): ASPM CDC45 CENPA CENPM DAB2IP DEPDC1B ERCC6L EXO1 H1-5 H2AC12 ITM2B KCNAB1 KIF15 KIF20A KIT LRRC17 LTB MCM7 ME3 NCAPH PAK1 PDLIM3 PIMREG PRND RRM2 SPC24 TTK
Column: 40478_2016_Article_318.nxml--Gene_Symbol
Caption: human carotid artery was cultured and shear stress corresponding to the value (3.0 Pa, 0.0**5**)  List of over-expressed genes in 0.05Pa + turbulent flow-loaded group compared with 3.0Pa-loaded groupPRNDLTBKIF15KIF20ACENPANCAPHKCNAB1LRRC17ASPMCDC45RP11-322E11.5HIST1H2AHSPC24FAM64AMCM7HIST1H1BDAB2IPRRM2DEPDC1BEXO1PDLIM3CENPMPAK1ME3HIST1H2BITTKITM2BERCC6LKIT

Paper: PMC4862234
